Paper: PMC12832542
Gene lists read by software from the paper's tables and supplementary files (Rummagene). Names were converted to human gene symbols, whatever the organism studied; row order is not kept.

Column: Table1.xlsx-Sheet1-Gene_name
Genes (11): METTL3, METTL14, IL6, ALKBH5, IGF2BP1, IGF2BP3, IGF2BP2, FTO, ETV4, WTAP, JUN
